Paper: PMC12618258
Gene lists read by software from the paper's tables and supplementary files (Rummagene). Names were converted to human gene symbols, whatever the organism studied; row order is not kept.

Column: 41594_2025_1676_MOESM4_ESM.xlsx-60S-T_Gene_names; 41594_2025_1676_MOESM4_ESM.xlsx-60S_rel_to_60S-T_Gene_names
Genes (41): RPL10, RPL10A, RPL11, RPL12, RPL13, RPL14, RPL15, RPL18, RPL18A, RPL19, RPL21, RPL22, RPL23, RPL23A, RPL24, RPL26L1, RPL27, RPL27A, RPL28, RPL29, RPL3, RPL30, RPL31, RPL32, RPL34, RPL35, RPL35A, RPL36, RPL36AL, RPL37, RPL37A, RPL38, RPL4, RPL5, RPL6, RPL7, RPL7A, RPL8, RPL9, RPLP1, RPLP2

Column: 41594_2025_1676_MOESM4_ESM.xlsx-40S-T_Gene_names; 41594_2025_1676_MOESM4_ESM.xlsx-40S_rel_to_60S-T_Gene_names
Genes (30): FAU, RPS11, RPS12, RPS13, RPS14, RPS15, RPS15A, RPS16, RPS17, RPS18, RPS19, RPS2, RPS20, RPS21, RPS23, RPS24, RPS25, RPS27, RPS27A, RPS27L, RPS28, RPS3, RPS3A, RPS4X, RPS5, RPS6, RPS7, RPS8, RPS9, RPSA

Column: 41594_2025_1676_MOESM4_ESM.xlsx-All_hits-T_Gene_names
Genes (416): A2M, ABCF1, ACLY, ACTB, ACTBL2, ACTG1, ACTL6A, ACTR1A, ACTR1B, ADRM1, AGL, AIMP2, ALDH16A1, ALDOA, ALDOC, ALYREF, ANKS1B, ANXA1, AP2B1, AP3D1, APOA1, APOA2, AQR, ARG1, ATP5F1A, ATP5F1B, ATXN2, ATXN2L, BAG2, BOP1, BTF3, BTF3L4, BUD31, BYSL, C1QBP, CAD, CALML5, CASC3, CASP14, CCT2, CCT3, CCT4, CCT5, CCT6A, CCT7, CCT8, CDC5L, CHLSN, CHTOP, CKB, CLIC1, CLTC, CNBP, COPA, COPB1, COPB2, COPG1, COPS3, COPZ1, CSDE1, CSE1L, DARS1, DBN1, DDX17, DDX20, DDX39A, DDX39B, DDX6, DERA, DHX9, DICER1, DIS3, DKC1, DNAJA1, DNAJA2, DNAJB11, DNAJB6, DOP1B, DSC1, DSG1, DSP, DUSP12, DYNC1H1, DYNC1I2, DYNC1LI1, DYNLL1, DYNLL2, EDC4, EEF1D, EEF1G, EEF2, EFTUD2, EIF2S1, EIF2S2, EIF3A, EIF3E, EIF3F, EIF3H, EIF3L, EIF3M, EIF4A3, EIF4E, EIF4G1, EIF6, ELAVL1, ENO1, EPO, EPRS1, ERH, EZR, FAM111B, FASN, FKBP10, FKBP4, FLNA, FTH1, FTL, FTSJ3, FYTTD1, G3BP1, G3BP2, GALE, GAPDH, GCN1, GEMIN4, GEMIN5, GNL3, GSDMA, GTPBP4, GYG1, GYS1, H1-10, H1-2, H4C1, HDLBP, HEATR5A, HELZ, HERC5, HGH1, HIGD1A, HMCN1, HNRNPA2B1, HNRNPA3, HNRNPAB, HNRNPC, HNRNPD, HNRNPDL, HNRNPF, HNRNPH1, HNRNPK, HNRNPL, HNRNPM, HNRNPU, HNRNPUL1, HSP90AA1, HSP90AB1, HSP90B1, HSPA5, HSPA6, HSPA8, HSPA9, HSPBP1, HSPD1, HUWE1, IARS1, IGF2BP1, IGF2BP2, IGF2BP3, ILF2, IMPDH2, IPO4, IPO5, IRS4, JUP, KARS1, KCTD12, KHSRP, KPNA1, KPNA2, KPNB1, KRT6B, LARP1, LARP4, LARP4B, LARS1, LAS1L, LDHB, LIN28B, LRFN2, LRRC47, LRRC59, LSM12, MACROH2A1, MAGED2, MAPRE1, MATR3, MCM3, MCM7, MDH2, MDN1, MFAP1, MKRN1, MKRN2, MMP17, MND1, MOV10, MRPL1, MRPL12, MRPL44, MRPS9, MRTO4, MSH6, MSI1, MSI2, MYCBP2, MYH10, MYH9, NAA35, NACA, NAP1L1, NAP1L4, NCBP1, NCBP2, NIFK, NMD3, NOL6, NOL9, NOP16, NOP56, NOP58, NPM1, NPM3, NSA2, NSDHL, NUCLEOLIN, NUFIP2, OLA1, OSGEP, P4HB, PA2G4, PABPC1, PABPC4, PABPN1, PAICS, PAIP1, PAIP2, PARP1, PBDC1, PCBP1, PCBP2, PCBP3, PCM1, PCNA, PELP1, PER1, PES1, PFDN1, PFDN2, PFDN4, PFDN5, PHB1, PHB2, PHGDH, PKM, PNO1, PPIA, PPIL1, PPP1R3D, PRDX1, PRKDC, PRKRA, PRPF19, PRPF38A, PRPF6, PRPF8, PSMA3, PSMA4, PSMA5, PSMA6, PSMB1, PSMB2, PSMB3, PSMB5, PSMC1, PSMC2, PSMC3, PSMC4, PSMC5, PSMC6, PSMD1, PSMD14, PSMD2, PSMD3, PSMD6, PSMD8, PSMF1, PTBP1, PUM1, PYGB, PYGL, RAB1A, RACK1, RAD23B, RALY, RAN, RANBP1, RARS1, RBFOX2, RBM22, RBM39, RBM4, RBM8A, RCN2, RFC3, RNH1, RO60, RPL10, RPL15, RPN2, RRP12, RRS1, RSF1, RSL1D1, RSL24D1, RUVBL1, RUVBL2, SEC13, SEC61G, SENP3, SERBP1, SERPINH1, SF3B1, SF3B2, SF3B3, SMG6, SND1, SNRNP200, SNRNP70, SNRPA1, SNRPD1, SNRPD2, SNRPD3, SNRPE, SNRPF, SNU13, SNW1, SPATA7, SRP14, SRSF1, SRSF10, SRSF2, SRSF3, SRSF4, SRSF5, SRSF6, SRSF7, SRSF9, SSB, STAU1, STAU2, STIP1, STRAP, SYNCRIP, TARBP2, TCP1, TEX10, TFG, TGM3, TOMM22, TOP2A, TPI1, TPP2, TPR, TRA2A, TRA2B, TRIM25, TRIM28, TRIP13, TSR1, TTI1, TUBB, TUBB2B, TUBB4A, TUBB4B, TUBB6, TUBB8, TUFM, TXN, U2AF2, UBA1, UBAP2L, UCHL5, UPF1, USP10, VARS1, VAT1, VCP, WDR12, WDR46, XAB2, XPO1, XRCC5, YBX1, YBX3, YTHDF2, YWHAB, YWHAE, YWHAG, YWHAH, YWHAQ, YWHAZ, ZC3H11A, ZC3H14, ZC3HAV1, ZCCHC3, ZNF622

Column: 41594_2025_1676_MOESM4_ESM.xlsx-All_hits_rel_to_60S-T_Gene_names
Genes (417): A2M, ABCF1, ACLY, ACTB, ACTBL2, ACTG1, ACTL6A, ACTR1A, ACTR1B, ADRM1, AGL, AIMP2, ALDH16A1, ALDOA, ALDOC, ALYREF, ANKS1B, ANXA1, AP2B1, AP3D1, APOA1, APOA2, AQR, ARG1, ATP5F1A, ATP5F1B, ATXN2, ATXN2L, BAG2, BOP1, BTF3, BTF3L4, BUD31, BYSL, C1QBP, CAD, CALML5, CASC3, CASP14, CCT2, CCT3, CCT4, CCT5, CCT6A, CCT7, CCT8, CDC5L, CHLSN, CHTOP, CKB, CLIC1, CLTC, CNBP, COPA, COPB1, COPB2, COPG1, COPS3, COPZ1, CSDE1, CSE1L, DARS1, DBN1, DDX17, DDX20, DDX39A, DDX39B, DDX6, DERA, DHX9, DICER1, DIS3, DKC1, DNAJA1, DNAJA2, DNAJB11, DNAJB6, DOP1B, DSC1, DSG1, DSP, DUSP12, DYNC1H1, DYNC1I2, DYNC1LI1, DYNLL1, DYNLL2, EDC4, EEF1D, EEF1G, EEF2, EFTUD2, EIF2S1, EIF2S2, EIF3A, EIF3E, EIF3F, EIF3H, EIF3L, EIF3M, EIF4A3, EIF4E, EIF4G1, EIF6, ELAVL1, ENO1, EPO, EPRS1, ERH, EZR, FAM111B, FASN, FKBP10, FKBP4, FLNA, FTH1, FTL, FTSJ3, FYTTD1, G3BP1, G3BP2, GALE, GAPDH, GCN1, GEMIN2, GEMIN4, GEMIN5, GNL3, GSDMA, GTPBP4, GYG1, GYS1, H1-10, H1-2, H4C1, HDLBP, HEATR5A, HELZ, HERC5, HGH1, HIGD1A, HMCN1, HNRNPA2B1, HNRNPA3, HNRNPAB, HNRNPC, HNRNPD, HNRNPDL, HNRNPF, HNRNPH1, HNRNPK, HNRNPL, HNRNPM, HNRNPU, HNRNPUL1, HSP90AA1, HSP90AB1, HSP90B1, HSPA5, HSPA6, HSPA8, HSPA9, HSPBP1, HSPD1, HUWE1, IARS1, IGF2BP1, IGF2BP2, IGF2BP3, ILF2, IMPDH2, IPO4, IPO5, IRS4, JUP, KARS1, KCTD12, KHSRP, KPNA1, KPNA2, KPNB1, KRT6B, LARP1, LARP4, LARP4B, LARS1, LAS1L, LDHB, LIN28B, LRFN2, LRRC47, LRRC59, LSM12, MACROH2A1, MAGED2, MAPRE1, MATR3, MCM3, MCM7, MDH2, MDN1, MFAP1, MKRN1, MKRN2, MMP17, MND1, MOV10, MRPL1, MRPL12, MRPL44, MRPS9, MRTO4, MSH6, MSI1, MSI2, MYCBP2, MYH10, MYH9, NAA35, NACA, NAP1L1, NAP1L4, NCBP1, NCBP2, NIFK, NMD3, NOL6, NOL9, NOP16, NOP56, NOP58, NPM1, NPM3, NSA2, NSDHL, NUCLEOLIN, NUFIP2, OLA1, OSGEP, P4HB, PA2G4, PABPC1, PABPC4, PABPN1, PAICS, PAIP1, PAIP2, PARP1, PBDC1, PCBP1, PCBP2, PCBP3, PCM1, PCNA, PELP1, PER1, PES1, PFDN1, PFDN2, PFDN4, PFDN5, PHB1, PHB2, PHGDH, PKM, PNO1, PPIA, PPIL1, PPP1R3D, PRDX1, PRKDC, PRKRA, PRPF19, PRPF38A, PRPF6, PRPF8, PSMA3, PSMA4, PSMA5, PSMA6, PSMB1, PSMB2, PSMB3, PSMB5, PSMC1, PSMC2, PSMC3, PSMC4, PSMC5, PSMC6, PSMD1, PSMD14, PSMD2, PSMD3, PSMD6, PSMD8, PSMF1, PTBP1, PUM1, PYGB, PYGL, RAB1A, RACK1, RAD23B, RALY, RAN, RANBP1, RARS1, RBFOX2, RBM22, RBM39, RBM4, RBM8A, RCN2, RFC3, RNH1, RO60, RPL10, RPL15, RPN2, RRP12, RRS1, RSF1, RSL1D1, RSL24D1, RUVBL1, RUVBL2, SEC13, SEC61G, SENP3, SERBP1, SERPINH1, SF3B1, SF3B2, SF3B3, SMG6, SND1, SNRNP200, SNRNP70, SNRPA1, SNRPD1, SNRPD2, SNRPD3, SNRPE, SNRPF, SNU13, SNW1, SPATA7, SRP14, SRSF1, SRSF10, SRSF2, SRSF3, SRSF4, SRSF5, SRSF6, SRSF7, SRSF9, SSB, STAU1, STAU2, STIP1, STRAP, SYNCRIP, TARBP2, TCP1, TEX10, TFG, TGM3, TOMM22, TOP2A, TPI1, TPP2, TPR, TRA2A, TRA2B, TRIM25, TRIM28, TRIP13, TSR1, TTI1, TUBB, TUBB2B, TUBB4A, TUBB4B, TUBB6, TUBB8, TUFM, TXN, U2AF2, UBA1, UBAP2L, UCHL5, UPF1, USP10, VARS1, VAT1, VCP, WDR12, WDR46, XAB2, XPO1, XRCC5, YBX1, YBX3, YTHDF2, YWHAB, YWHAE, YWHAG, YWHAH, YWHAQ, YWHAZ, ZC3H11A, ZC3H14, ZC3HAV1, ZCCHC3, ZNF622
